Gene lists read by software from the paper's tables and supplementary files (Rummagene). Names were converted to human gene symbols, whatever the organism studied; row order is not kept.

Genes (283): MXI1, NDST2, GCNT2, ZNF292, MAPK1, CA12, TGFBI, AKT3, ACKR3, ALDOA, ADM, ZFP36, LDHB, ENO4, BRS3, F3, SERPINE1, SULT2B1, EGLN3, LXN, FAM162A, ISG20, TES, UGP2, BGN, ANGPTL4, PFKM, HAS1, WSB1, LOX, KLF6, INS, DTNA, MKNK2, NEDD4L, NR3C1, IL6R, CASP6, ANGPT4, NDRG1, IER3, ALDOB, PIK3R3, VHL, ANGPT1, IDS, PRKCG, CCNG2, KLF7, NCAN, CCN1, TEK, STC2, IRS2, LALBA, PKP1, JMJD6, PRKCA, CYBB, EGFR, ANXA2, NOS3, SDC4, LDHC, LARGE1, CSRP2, PYGM, JUN, IL6, MT1E, GAPDHS, CCN2, PDK3, HS3ST1, DDIT4, GRHPR, EDN1, NOS2, FBP1, IGFBP3, PGK1, PIK3CB, NAGK, CAMK2G, PIK3CA, ELOC, PPARGC1A, IGF1R, DPYSL4, TNFAIP3, EGLN2, SLC6A6, MAPK3, GPC4, SELENBP1, DDIT3, CDKN1C, CAMK2D, SDC2, HK1, CHST3, LDHAL6A, ERO1A, SAP30, B4GALNT2, EIF4E, GPC1, ETS1, HMOX1, ADORA2B, INSR, CAV1, PIK3R1, IGF1, PLAC8, GAA, HK3, S100A4, CHST2, MYH9, TIPARP, IFNG, MIF, KDM3A, PGF, PKLR, CAMK2A, CCN5, HK2, KLHL24, FOSL2, TF, P4HA1, PHKG1, PRKCB, ERBB2, TKTL1, B3GALT6, EXT1, SRPX, BTG1, EFNA3, FLT1, TIMP1, EPO, PPFIA4, PDHB, LDHA, ENO3, SLC2A5, HKDC1, PGK2, XPNPEP1, RELA, BNIP3L, HACL2, PLCG2, SIAH2, AKT1, EIF4E2, SLC25A1, HOXB9, BCAN, RORA, PDHA2, HIF1A, MT2A, ANGPT2, CDKN1B, MTOR, GALK1, ARNT, MKNK1, VLDLR, PDGFB, SLC2A3, PLIN2, NFKB1, EGF, BCL2, TLR4, PNRC1, SLC37A4, GYS1, RRAGD, KIF5A, TGFB3, TPBG, ERRFI1, RBX1, RPS6KB1, IGFBP1, PCK1, AKAP12, PGAM2, RPS6KB2, COL5A1, FOS, PLAUR, EIF4E1B, STC1, ATP7A, DUSP1, CAVIN1, NOCT, SLC2A1, PFKFB3, PFKP, SCARB1, ENO1, P4HA2, FOXO3, PPP1R15A, EIF4EBP1, GAPDH, MAP3K1, PGM2, PIM1, ID1, HDLBP, GPC3, NPPA, IFNGR1, TFRC, TGM2, PFKL, GBE1, HSPA5, BHLHE40, CP, INHA, ANKZF1, PLCG1, GCK, HEXA, PAM, PDHA1, PDK1, GLRX, ELOB, RPS6, LTBR, NDST1, GPI, TPD52, EP300, ALDOC, PGM1, EDN2, AMPD3, EFNA1, AK4, CREBBP, CDKN1A, TMEM45A, EGLN1, STBD1, RBPJ, MAP2K1, TPST2, TPI1, MAP2K2, CXCR4, CAVIN3, PRDX5, AKT2, IFNGR2, MAFF, PIK3R2, VEGFA, NFIL3, CAMK2B, ENO2, CITED2, PIK3CD, DCN, PPP1R3C, KDELR3, SDC3, ATF3, CUL2, LDHAL6B, STAT3
Column: Table1.XLSX-Table_S1-Table_S1_The_merged_and_de-duplication_dataset_contained_282_HRGs

Genes (216): ZFP36, CITED2, FOXO3, IGFBP1, NDST2, IER3, CAMK2A, BGN, GLRX, TIPARP, ATP7A, PFKM, HOXB9, HIF1A, ACKR3, FBP1, KLHL24, HSPA5, CAMK2B, INHA, FAM162A, CDKN1A, CUL2, JMJD6, CREBBP, ERRFI1, EDN1, MT1E, S100A4, GALK1, HDLBP, DTNA, DUSP1, LOX, GCK, IL6, ENO3, CDKN1B, HAS1, VLDLR, P4HA2, B3GALT6, SDC4, SCARB1, PHKG1, IDS, PRKCA, EIF4EBP1, ANGPT2, PGM2, PGF, MKNK1, LDHAL6B, CDKN1C, SLC6A6, HACL2, NR3C1, NAGK, ISG20, MAP2K2, SIAH2, EDN2, B4GALNT2, PDK3, KIF5A, EIF4E2, PDK1, HK2, AKAP12, SLC2A1, RPS6KB1, PFKP, ENO2, BCAN, CAMK2G, MYH9, EPO, TMEM45A, ARNT, CAV1, PGK2, PCK1, F3, CAMK2D, PFKFB3, PIK3CD, BNIP3L, TPBG, ANXA2, PIM1, NPPA, ZNF292, BHLHE40, IL6R, LDHAL6A, MT2A, PLCG2, ANGPT4, PAM, LALBA, PIK3R1, PIK3R3, HK1, SLC37A4, JUN, LDHC, SLC2A3, VEGFA, GAA, PYGM, AKT1, SERPINE1, PDGFB, AKT3, TGM2, PLAC8, AMPD3, IFNGR2, NCAN, MAPK3, PGK1, GPC1, GPC4, PNRC1, EIF4E1B, KLF6, XPNPEP1, NDRG1, PIK3CA, PPFIA4, ENO1, ADORA2B, GBE1, SAP30, RBX1, EGLN1, KLF7, TPI1, DPYSL4, CXCR4, RPS6KB2, PPP1R15A, EIF4E, ERBB2, EGFR, ID1, NFIL3, TNFAIP3, AKT2, EGF, P4HA1, EFNA3, ADM, HS3ST1, DCN, PKP1, STAT3, PLIN2, BCL2, TLR4, PFKL, GPC3, TPD52, BTG1, AK4, NOS2, NOS3, STC2, FOS, TF, PRDX5, EXT1, ANKZF1, INS, PIK3CB, MAP2K1, GPI, LDHA, COL5A1, GYS1, PDHB, FOSL2, KDELR3, DDIT4, HMOX1, IFNG, VHL, SLC2A5, CCNG2, MAP3K1, CSRP2, MKNK2, NEDD4L, HKDC1, IGF1R, HK3, MXI1, WSB1, DDIT3, PRKCB, RRAGD, IGFBP3, ATF3, RBPJ, MAPK1, LDHB, PPARGC1A, SDC3, EP300, IRS2, SLC25A1, RORA, ALDOB, MTOR, IGF1, RELA
Column: Table1.XLSX-Table_S2-Table_S2_HRGs_in_ESCC_patients_by_univariate_Cox_regression_and_Kaplan-Meier_analysis

Genes (76): S100A12, FETUB, IL36B, SDR9C7, GSDMC, KLK8, GOLGA7B, SPRR2D, CRCT1, RPTN, ADH7, SPRR2A, TMPRSS11D, NEFL, SPRR2E, APOBEC3A, KCNK10, PNPLA1, RBPMS2, ABCA13, CYP4F11, S100A7, SPRR1A, KLK11, PGLYRP4, TGM2, TGM1, PLN, S100A9, RAMP1, SCN7A, PKP1, LCE3A, CASQ2, SPINK6, AKR1C1, SPRR2B, AKR1B10, APOD, DEFB103B, SPRR2F, MYOC, CWH43, IL1A, OVOL1, SACK1C, GJB6, KRT16, KRT6C, SYNPO2, PTPRZ1, SPRR2G, KREMEN1, LCE3D, PI3, PSORS1C1, HPSE2, CXCL14, DSC1, TMEM45B, DSG1, POF1B, S100A8, C1QTNF5, CNFN, CYP4F3, PNLIPRP3, PGM5, LYPD3, CALB1, SPRR1B, WFDC2, DEFB4B, TMPRSS11F, XBP1, C6orf15
Column: Table1.XLSX-Table_S6-Unnamed_21; Table1.XLSX-Table_S7-ID

Paper: PMC10955338
